Paper: PMC5859397
Source: Rummagene, which extracts columns of genes from supplementary tables. Genes are given as human symbols even where the study used another organism, and not in the table's order.

Column: 12864_2018_4584_MOESM3_ESM.xlsx-Jejunum-Unnamed_5
Caption: microarray covers 47,845 probe-sets corresponding to 17,964 annotated genes. After filtering as described above, 29,01**3**  Probe-sets showing significantly altered mRNA abundances (per diet and tissue). The Venn diagram depicting the number of probe-sets differentially expressed in a) colon, b) jejunum, and c) kidney. Number of up-regulated probe-sets is shown in red. Number of down-regulated probe-sets is shown in green. L – Low P supply; M – Medium P supply; H – High P supply (XLSX 254 kb)
Genes (216): ABCA1, ABCA5, ABCC1, ABL2, ACP5, ACTA2, ACTC1, ADCYAP1R1, ADGRF5, ADGRG6, ADGRL2, AFAP1L2, AGPAT3, AKAP19, ANO6, ANTXR1, ANXA10, ANXA4, AQP10, ARHGAP28, ARPC1B, ATP11B, ATP23, ATP8B2, AXL, B3GNT9, BACE1, BRAF, BTBD9, C1QA, C1QB, C1QC, C1R, C1S, C7, CADM1, CCDC186, CCN4, CCSER2, CD3D, CD74, CDC50A, CEBPG, CER1, CERS6, CLCA1, CLEC14A, CNN3, COL15A1, COL1A1, COL1A2, COL3A1, COL4A2, COL6A1, COL6A3, COLEC12, CPNE8, CSNK1G3, CST3, CYGB, CYP24A1, CYP2C19, CYP3A7, CYTH4, DAAM2, DCN, DGAT2, DHRS3, DIAPH3, DIP2C, DISP2, E2F3, EDNRB, EIF2S2, ENG, EPAS1, ESPL1, FAM135A, FBLN1, FBN1, FGR, FIRRM, FLT1, FN1, FSTL1, GABARAPL1, GCG, GCH1, GDPD2, GFPT1, GLCE, GLP2R, GNE, GPC4, GSR, H1-3, H1-4, H2AC12, H2AC15, H2AC18, H2AC4, H2AC6, H2AC7, H2AC8, H2BC12, H2BC18, H2BC21, H2BC3, H2BC9, H3C3, H3C4, HEBP1, HENMT1, HLA-DOB, HLA-DRA, HOXB7, HTRA1, IGF2, IGFBP3, IGFBP7, IRF4, ITGB7, KCNJ13, KCNJ8, KCNMA1, KDR, KLHDC3, LARP1B, LIN7C, LPCAT3, LRRC1, MAMDC4, MAP4K3, MAPKAPK2, MERTK, METTL18, MKI67, MMP2, MRC2, MXRA5, MYL9, MYO5C, NAV1, NEDD4, NGLY1, NID1, NID2, NTN1, OLFML1, PDE3A, PDGFRA, PFN2, PGM2, PHOSPHO1, PI3, PIP5K1A, PLA1A, PLAU, PLB1, PLK1, PLSCR4, PLVAP, PLXNA1, PRF1, PRKCA, PSTPIP1, PXDN, RAB3IP, RHOBTB2, RIPOR1, RNF157, RNF43, ROCK2, RPGRIP1L, RPS6, RUSC2, S100A11, SATB2, SATL1, SDC2, SELENOI, SEPTIN4, SERPINH1, SLC35F5, SLC39A4, SLC9A1, SLIT3, SNRK, SPARC, STEAP1, STIM1, STXBP5L, TAOK3, TEK, TFCP2L1, TGFBR2, TIMD4, TIMP3, TMEM176A, TMEM176B, TRAPPC2L, TRPM6, TSC22D3, TUBB, TWSG1, UBE2J1, UBXN8, UNC13B, UST, VPS37A, VWF, WDR4, WLS, ZCCHC24, ZCWPW1, ZNF507

Column: 12864_2018_4584_MOESM3_ESM.xlsx-Kidney-Unnamed_5
Genes (273): AADAT, ABCA1, ABCA9, ABCC9, ABTB3, ACADS, ACTC1, ACY1, ADAMTS1, ADAMTS5, AEBP1, AKT3, ALDH1L1, AMER1, ANGPTL1, ANOS1, AP1S1, APOD, ARG2, ARHGAP28, ARMH4, ARNT, ATAT1, ATP6V0A4, B2M, BAIAP2L2, BAZ1A, BCAS1, BCKDHB, BICC1, BTG1, C1orf210, CALM3, CALML4, CAMK2G, CASR, CAV2, CBS, CCDC141, CCDC18, CCDC198, CCR5, CD2, CD300LB, CD3D, CD3E, CD48, CD9, CDC20, CDH2, CENPA, CES1, CIB1, CLEC2D, CNDP2, CNKSR2, CNTFR, CNTN4, COL12A1, COL14A1, COL6A5, CPE, CPPED1, CRACDL, CRYL1, CSAD, CTSB, CTSK, CTSS, CYBA, CYP1B1, CYP7B1, D2HGDH, DCLK1, DENND2A, DHRS7, DLC1, DMD, DPYSL2, EIF2AK3, EMILIN2, EPB41L4B, EPHA4, ESR1, ETNPPL, EVC, EXTL3, FAH, FAM3B, FCGR3A, FCGR3B, FGD5, FGF2, FGFRL1, FGGY, FILIP1, FOLR2, FRAS1, FRY, FZD7, GBP4, GJA9, GLP1R, GNAS, GNG2, GPX8, GRIA3, GRIK5, GSN, GUCY1A1, HAAO, HAPLN3, HEMGN, HEYL, HK1, HMCN1, HPD, HPGD, HVCN1, IFNAR2, IFT54, IGF1, IGF2, IGFBP2, IL33, ITM2A, IVD, KLF5, LAMA2, LAPTM5, LCP1, LCP2, LDHB, LETM1, LMTK3, LRRC17, MAD2L2, MALL, MAMLD1, MAN1B1, MAN1C1, MAPKBP1, MASP2, MBP, MCCD1, MEIS2, MFSD6, MGAT1, MGMT, MITF, MMP7, MSRB1, MST1R, MTCP1, MTMR9, MXI1, MYOF, MYORG, NAGA, NEIL1, NFATC2, NPTX1, NPY1R, NRG4, NT5C1A, NUP62CL, OIT3, OTULINL, PAPLN, PCID2, PDZRN3, PEBP4, PHF21A, PLA2G6, PLCB3, PLCB4, PLEK2, PLEKHH2, PLS3, PLTP, POLM, PPP2CB, PRKCB, PRKRA, PRSS53, PSMB8, PTGDS, PTGR3, PTP4A3, PTPRC, QDPR, RAB11FIP3, RAMP1, RANBP3L, RAPGEF4, RARRES2, RASL10A, RCOR1, REEP1, RETSAT, RGS5, RHOJ, RNASE1, RNFT2, ROBO2, ROGDI, RRAGD, RSPO3, RUNX1T1, S100A12, SAMM50, SATB2, SCP2, SDC1, SERPINF2, SFXN5, SGCB, SGCE, SIGMAR1, SIRT5, SKAP1, SLC12A1, SLC12A3, SLC13A2, SLC17A3, SLC17A4, SLC1A5, SLC25A26, SLC44A4, SLC5A12, SLC8A1, SLIT3, SMARCA1, SMS, SMTNL2, SORCS2, SPP1, ST6GAL1, STC1, STRIP2, SUGCT, SUSD2, SYNPO2, SYT11, TARP, TDRD12, TESK2, TF, TFPI2, TMEM233, TMEM252, TMEM26, TMLHE, TMSB10, TNFAIP3, TRAPPC10, TRIL, TSHZ2, TSPAN11, TXNDC17, UBASH3A, UGGT2, UGT1A1, UGT1A10, UGT1A7, UPF3A, VAV2, VDR, VSIG1, WBP11, ZNF45, ZNF567, ZPBP

Column: 12864_2018_4584_MOESM2_ESM.xlsx-Tabelle1-Unnamed_1
Caption: All RNA samples were transcribed to cDNA. First-strand cDNA was synthesized from **2**  Primer used for verification of microarray by qRT-PCR (XLSX 11 kb)
Genes (11): C1QC, C1R, C1S, C7, CYP27A1, MMP2, NFATC2, PTH1R, RPL32, SLC34A3, SPP1
